Paper: PMC9264916
Gene lists read by software from the paper's tables and supplementary files (Rummagene). Names were converted to human gene symbols, whatever the organism studied; row order is not kept.

Column: cancers-14-03251.nxml--Gene_Variant
Caption: dLEDs; p-value < 0.05, local FDR ≤ 0.6 and |ΔEssentiality| > 2; Figure 4A, **Table 1**  Ranking of lethal dependencies in AML using the covariate-based statistical approach. The ranking is divided into three groups regarding the typology of the lethal dependency relationship: Positive Lethal Dependency (PLD), Negative Lethal Dependency (NLD) or Dual Lethal Dependency (DLD) (Figure S1). The Increment of Essentiality column represents the average variation in the DEMETER score between altered and wild-type cells, and its sign is related to the lethal dependency relationship. Lethal dependencies that share the same essential gene and the same Increment of Essentiality sign were omitted in this table (see complete data in Supplementary Table S3)SNRPFUBR5FLT3CDK2ACTL6AEEF2CDK6EP300CCND2ZNF266TOM1L2NRASPTPN11PLK1KLF2
Genes (12): AURKC, CDK14, CLTCL1, EP300, EPHB6, FLT3, NCOA3, NPM1, NRAS, PIK3C2G, TGS1, ZFYVE9

Column: cancers-14-03251.nxml--Essential
Genes (15): ACTL6A, CCND2, CDK2, CDK6, EEF2, EP300, FLT3, KLF2, NRAS, PLK1, PTPN11, SNRPF, TOM1L2, UBR5, ZNF266
